Paper: PMC10312821
Source: Rummagene, which extracts columns of genes from supplementary tables. Genes are given as human symbols even where the study used another organism, and not in the table's order.

Column: media-1.pdf-8-Postal_code
Genes (8): NDP, GNE, MTR, AR, ADK, MCAT, ID1, MMP12
